Source: Rummagene, which extracts columns of genes from supplementary tables. Genes are given as human symbols even where the study used another organism, and not in the table's order.

Genes (98): ANXA1 ARHGDIB ARL4C B2M BTG1 CD2 CD3D CD3E CD40LG CD69 CLEC2D CREM CXCR4 DDX5 EEF1A1 EIF1 ETS1 FOS FTH1 GIMAP7 GPR183 HLA-A HNRNPA1 IDS IL32 IL7R ITM2A JUND KLF6 KLRB1 LEPROTL1 MYADM NAP1L1 NCOR2 PABPC1 PPP1CB PTGER4 PTMA PTPRC RGCC RORA RPL10 RPL11 RPL12 RPL13 RPL13A RPL17 RPL21 RPL22 RPL23A RPL27 RPL27A RPL3 RPL30 RPL31 RPL32 RPL34 RPL35 RPL35A RPL36 RPL36A RPL37 RPL38 RPL39 RPL41 RPL7 RPL9 RPLP1 RPLP2 RPS10 RPS12 RPS14 RPS15A RPS17 RPS18 RPS19 RPS2 RPS20 RPS21 RPS25 RPS27 RPS27A RPS28 RPS29 RPS3 RPS3A RPS6 SARAF SRGN SRSF5 SRSF7 TMSB4X TNFAIP3 TPT1 TRAT1 TUBA1A UBA52 YPEL5
Column: EMS85484-supplement-SI_2.xlsx-Table_S4-Activated_CD4_T
Caption: and sigmoid colon of twelve disease-free Caucasian deceased transplant donors (Methods, Figure 1a and **Supplementary Table 1**)

Genes (92): ALG5 ANKRD28 CCPG1 CCR10 CD27 CD63 CD79A CHPF CLIC4 CREB3L2 CRELD2 CYBA DDOST DERL3 DNAJB9 DNAJC3 EAF2 ERGIC3 ERLEC1 FCRL5 FKBP11 FKBP2 FNDC3B GMPPB GNG7 GSTP1 HDLBP HERPUD1 HM13 HSP90B1 HSPB1 IGLL5 ITM2C JCHAIN KDELR1 KDELR2 KRTCAP2 LGALS1 LMAN1 LMAN2 LY96 MANF MYDGF MZB1 NME1 NUCB2 P4HB PDIA4 PDIA6 PLPP5 POU2AF1 PPIB PRDX4 PYCR1 RABAC1 RASGRP3 RPN1 RPN2 RRBP1 SDC1 SDF2L1 SEC11C SEC61B SEL1L SIL1 SLAMF7 SPAG4 SPATS2 SPCS1 SPCS2 SPCS3 SRPRB SSR3 SSR4 TIMP1 TMED10 TMED2 TMED9 TMEM205 TMEM208 TMEM258 TMEM59 TNFRSF17 TPD52 TRAM1 TRIB1 TXNDC11 TXNDC15 UAP1 UBE2J1 WNT10A XBP1
Column: EMS85484-supplement-SI_2.xlsx-Table_S4-B_cell_IgA_Plasma
Caption: and sigmoid colon of twelve disease-free Caucasian deceased transplant donors (Methods, Figure 1a and **Supplementary Table 1**)

Genes (89): ALG5 BHLHE41 CCPG1 CCR10 CD27 CD38 CD63 CD79A CHPF CREB3L2 CRELD2 CYBA DDOST DERL3 DNAJB9 DNAJC3 EAF2 ERGIC3 ERLEC1 FBXW7 FCRL5 FKBP11 FKBP2 FNDC3A FNDC3B GNG7 GSTP1 HDLBP HERPUD1 HM13 HSP90B1 HSPA5 ITGB7 ITM2C JCHAIN KDELR1 KDELR2 KRTCAP2 LGALS1 LMAN1 LMAN2 MANF MYDGF MZB1 NME1 NUCB2 P4HB PDIA4 PDIA6 PLPP5 POU2AF1 PPIB PRDX4 PSAP RABAC1 RPN1 RPN2 RRBP1 SDC1 SDF2L1 SEC11C SEC61B SEL1L SIL1 SLAMF7 SPAG4 SPATS2 SPCS1 SPCS2 SPCS3 SRPRB SSR3 SSR4 TASL TIMP1 TMED10 TMED2 TMED9 TMEM258 TMEM59 TNFRSF17 TOR3A TPD52 TRAM1 TRIB1 TXNDC11 TXNDC15 UBE2J1 XBP1
Column: EMS85484-supplement-SI_2.xlsx-Table_S4-B_cell_IgG_Plasma
Caption: and sigmoid colon of twelve disease-free Caucasian deceased transplant donors (Methods, Figure 1a and **Supplementary Table 1**)

Genes (100): ACTG1 ANAPC11 ANP32B ASPM AURKA AURKAIP1 AURKB BIRC5 BUB1 CASP3 CCDC167 CCDC69 CCNA2 CD74 CD79A CDC6 CDCA5 CDK1 CDKN3 CENPW CFL1 CKS1B CKS2 CLTA CTCF CTSH DBI DUT FDPS FH GABPA GAPDH GGA2 GRB2 GSTP1 GTSE1 H2AZ1 H2AZ2 H3-3A H4C3 HJURP HLA-DQA1 HLA-DRB1 HMGA1 HMGB1 HMGB3 HNRNPA2B1 HNRNPAB HNRNPD LSP1 MAD2L1 MKI67 MYBL2 NDUFAB1 NUSAP1 OAZ1 ORC6 PKM PKMYT1 POU2AF1 PPIA PPP1CA PPP2CA PRDX1 PSMB6 PTTG1 PXMP2 RAC1 RAN RBIS REEP5 RHOA RRM2 SEC61G SERF2 SET SH2B2 SHCBP1 SLC25A5 SMC2 SMC4 SPC25 STMN1 TCF19 TFDP1 TK1 TMPO TOP2A TUBA1B TUBB TUBB4B TYMS UBE2C UBE2J1 UBE2L3 UBE2N UQCRH VOPP1 YWHAE ZWINT
Column: EMS85484-supplement-SI_2.xlsx-Table_S4-B_cell_cycling
Caption: and sigmoid colon of twelve disease-free Caucasian deceased transplant donors (Methods, Figure 1a and **Supplementary Table 1**)

Genes (96): ADAM28 AFF3 BANK1 BCL11A BTG1 CD19 CD22 CD37 CD52 CD72 CD74 CD79A CD79B CD83 CXCR4 DRAM2 FAU FCER2 FCMR FCRL1 HLA-DMA HLA-DMB HLA-DOB HLA-DPA1 HLA-DPB1 HLA-DQA1 HLA-DQB1 HLA-DRA HLA-DRB1 HLA-DRB5 HVCN1 IL4R IRF8 LAPTM5 LIMD2 LTB MEF2C MS4A1 NCF1 NIBAN3 RCSD1 RNASE6 RPL10A RPL11 RPL12 RPL13 RPL13A RPL15 RPL18 RPL18A RPL19 RPL21 RPL22 RPL23A RPL26 RPL27 RPL29 RPL30 RPL32 RPL34 RPL35 RPL37 RPL37A RPL41 RPL5 RPL6 RPL8 RPL9 RPLP2 RPS11 RPS13 RPS16 RPS19 RPS2 RPS23 RPS24 RPS27 RPS27A RPS3A RPS5 RPS6 RPS7 RPS8 RPS9 RPSA SELL SNX2 STK17A STX7 SWAP70 TCL1A TNFRSF13C TSPAN13 TXNIP VPREB3 YBX3
Column: EMS85484-supplement-SI_2.xlsx-Table_S4-Follicular_B_cell
Caption: and sigmoid colon of twelve disease-free Caucasian deceased transplant donors (Methods, Figure 1a and **Supplementary Table 1**)

Genes (97): ADAM28 AIM2 ARHGAP24 BANK1 BCL11A BLK CD19 CD22 CD24 CD37 CD52 CD74 CD79A CD79B CD83 CXCR4 CXCR5 DRAM2 EEF1A1 EEF1B2 EZR FAU FCRLA HLA-DMA HLA-DMB HLA-DPA1 HLA-DPB1 HLA-DQA1 HLA-DQB1 HLA-DRA HLA-DRB1 HLA-DRB5 IRF8 LAPTM5 LTB LY86 LY9 MARCKSL1 MEF2C MS4A1 P2RX5 PDLIM1 PKIG POU2F2 REL RGS2 RPL11 RPL12 RPL14 RPL18 RPL18A RPL19 RPL23A RPL27 RPL28 RPL29 RPL30 RPL32 RPL36 RPL37 RPL38 RPL39 RPL7A RPL8 RPL9 RPLP1 RPLP2 RPS11 RPS12 RPS13 RPS14 RPS15A RPS16 RPS18 RPS21 RPS23 RPS25 RPS27 RPS27A RPS28 RPS29 RPS3 RPS3A RPS5 RPS7 RPS8 RPSA SMARCB1 SMIM14 SPIB SWAP70 SYPL1 TCF4 TNFRSF13B TNFRSF13C UBA52 VPREB3
Column: EMS85484-supplement-SI_2.xlsx-Table_S4-B_cell_memory
Caption: and sigmoid colon of twelve disease-free Caucasian deceased transplant donors (Methods, Figure 1a and **Supplementary Table 1**)

Genes (97): ACTB AKNA AOAH ARHGDIB B2M BTG1 CALM1 CBLB CCL4 CCL4L2 CCL5 CD2 CD3D CD3E CD3G CD7 CD8A CD8B CLDND1 CLEC2D CMC1 CNOT6L CRTAM CST7 CTSW CXCR4 DTHD1 DUSP2 EIF1 ETS1 EVL FYN GIMAP4 GZMA GZMH GZMK GZMM HCST HLA-A HLA-B HLA-C HLA-E HLA-F ID2 IFITM1 IL32 IL7R KLRD1 LAG3 LCK LEPROTL1 LITAF LYAR LYST MT-ATP6 MT-CO1 MT-CO2 MT-CO3 MT-CYB MT-ND1 MT-ND3 NCOR2 NKG7 PARP8 PIK3R1 PLAAT4 PPP2R5C PRF1 PRKCH PTPRC RPL14 RPL28 RPL30 RPS12 RPS14 RPS15 RPS15A RPS21 RPS24 RPS25 RPS27 RPS27A RPS29 RPS3 RUNX3 SAMD3 SARAF SH2D1A SRGN SRSF7 STAT4 SYTL3 TIGIT TMA7 TMSB4X XCL1 ZFP36L2
Column: EMS85484-supplement-SI_2.xlsx-Table_S4-CD8_T
Caption: and sigmoid colon of twelve disease-free Caucasian deceased transplant donors (Methods, Figure 1a and **Supplementary Table 1**)

Genes (95): ABHD15 AFF3 AREG BTG1 CA2 CAT CD7 CD96 CHKA CTNNB1 CTSD DDX5 DEK DNAJA1 DNAJB6 DOCK5 DONSON DUSP1 DUSP2 EGR1 EIF1 FCER1G FES FKBP5 FOSB FXYD5 HLA-A HNRNPA0 HSP90AB1 ICAM1 ID2 IER2 IGFBP4 IL18R1 IL1R1 IL23R IL4I1 IL7R IRF1 ITGB1 JAML JUND KIT KLF4 KLRB1 KRT86 LST1 MACROH2A1 MAFF MAP3K8 MPV17L MT-ND2 NCOA7 NFKBIA NFKBID NR4A1 PABPC1 PCDH9 PNRC1 PPP1R15A PRR5 PTMA RBM39 RIPK2 S100A13 SEC11A SERTAD1 SOX4 SPINK2 SPRY1 SRGN SRSF2 SRSF3 SRSF5 SSBP2 TIPARP TLE1 TMIGD2 TNFAIP3 TNFRSF18 TNFRSF25 TNFRSF4 TNFSF11 TNFSF13B TPT1 TRA2B TSC22D3 TYROBP UBB XCL1 ZBTB16 ZFAND5 ZFP36 ZFP36L1 ZFP36L2
Column: EMS85484-supplement-SI_2.xlsx-Table_S4-ILC
Caption: and sigmoid colon of twelve disease-free Caucasian deceased transplant donors (Methods, Figure 1a and **Supplementary Table 1**)

Genes (100): ACTB ACTG1 ALDH2 ANKRD10 ANTXR2 APMAP ARHGAP10 BCL2L11 BIRC3 BMP2K BZW1 CCR7 CD74 CD83 CDKN1A CERS6 CFLAR CKB CLIC2 CRIP1 CSF2RA CTSH CTTNBP2NL CXCL16 CYRIA DAPK1 DAPP1 DUSP5 EBI3 ERICH1 ETV3 FSCN1 GABARAPL2 GPX4 GRSF1 GSN GSTP1 H2AJ H3-3A HCK HIPK2 HLA-DPA1 HLA-DPB1 HLA-DQA1 HLA-DQB1 HLA-DRA HLA-DRB1 HLA-DRB5 HMOX1 IDO1 IER3 IL13RA1 ISCU KDM2B KIF2A LAMP3 LAP3 LGALS2 LSP1 MACROH2A2 MARCKS MARCKSL1 MCM5 MERTK MYL6 NCKAP1L NFKB1 NRP2 PFN1 PLEK PNRC1 POGLUT1 PTPN1 RAB5C RAB9A RAC1 RASSF4 RHOC SAMSN1 SLC22A23 SLCO5A1 SNN SPI1 STARD7 TAGLN2 TANK TBC1D8 TES TMEM176A TMEM176B TMSB10 TOMM34 TUBA1C TXN TYMP TYROBP UBE2F UVRAG VOPP1 ZFAND5
Column: EMS85484-supplement-SI_2.xlsx-Table_S4-Lymphoid_DC
Caption: and sigmoid colon of twelve disease-free Caucasian deceased transplant donors (Methods, Figure 1a and **Supplementary Table 1**)

Genes (99): ACSL1 ACTB AIF1 ANXA2 ANXA5 AP2S1 APLP2 AQP9 ARPC5 ASAH1 BCL2A1 BRI3 C1orf162 C5AR1 CD14 CD163 CD300E CD68 CEBPD CFP CLEC4E CLEC7A COTL1 CST3 CSTA CTSB CTSS CXCL8 CYBB EREG ETS2 FCER1G FCGR2A FCGRT FCN1 FGR FPR1 FTH1 FTL GAPDH GLIPR2 GRN H3-3A IFITM3 IL1B IRAK3 KLF4 LGALS1 LILRA5 LILRB2 LST1 LYZ MACROH2A1 MAFB MNDA MPEG1 MS4A6A MS4A7 MT-CO1 NAMPT NCF2 NOP10 NPC2 OAZ1 PLAUR PLSCR1 PSAP PTPRE RAB31 RAC1 RNF130 S100A10 S100A11 S100A12 S100A4 S100A6 S100A8 S100A9 SAT1 SDCBP SERF2 SERPINA1 SERPINB1 SH3BGRL3 SLC11A1 SLC7A7 SOD2 SPI1 SRGN STXBP2 THBS1 TIMP1 TKT TMSB10 TSPO TYMP TYROBP VCAN ZEB2
Column: EMS85484-supplement-SI_2.xlsx-Table_S4-Monocyte
Caption: and sigmoid colon of twelve disease-free Caucasian deceased transplant donors (Methods, Figure 1a and **Supplementary Table 1**)

Genes (100): ACOT7 ACSL4 ADRB2 ALOX5 ALOX5AP ANXA1 AREG ARHGAP18 ASAH1 ATP6V1F BACE2 CAPG CD44 CD63 CD9 CLIC1 CLU CNRIP1 CPA3 CSF1 CST3 CTNNBL1 CTSD CTSG CTTNBP2 DBI DUSP6 DYNLL1 EGR1 FCER1A FCER1G FER FOS FOSB FTH1 FTL GALC GATA2 GCSAML GLUL GPR65 H3-3B HDC HES1 HPGD HPGDS HS3ST1 IL1RAPL1 IL33R ITM2B KIT KRT1 LAPTM4A LEO1 LGALS3 LMNA LMO4 LTC4S MAOB MITF MLPH MS4A2 NPC2 NSMCE1 PLIN2 PPP1R15A PRDX6 PTGS1 PTMA RAB27B RENBP RGS1 RGS13 RGS2 RNF130 RPL7 S100A11 S100A4 S100A6 SAMSN1 SAT1 SDCBP SLC18A2 SLC44A1 SLC45A3 SRGN STMN1 STXBP6 TDRD3 TIMP3 TNFSF10 TPSAB1 TPSB2 TPSD1 TSC22D1 TUBA1A TYROBP VIM VWA5A ZEB2
Column: EMS85484-supplement-SI_2.xlsx-Table_S4-Mast
Caption: and sigmoid colon of twelve disease-free Caucasian deceased transplant donors (Methods, Figure 1a and **Supplementary Table 1**)

Genes (99): AIF1 ANXA2 ANXA5 AP2S1 APLP2 ASAH1 BRI3 C1QA C1QB C1QC CD14 CD163 CD302 CD63 CD68 CD74 CEBPD CLEC10A CLEC7A COTL1 CPVL CSF1R CST3 CSTA CTSB CTSC CTSD CTSH CTSS CTSZ CXCL16 CXCL8 CYBB DAB2 ETS2 FCER1G FCGR2A FCGRT FGL2 FTH1 FTL GLUL GNAI2 GRN GSN HCK HLA-DMA HLA-DMB HLA-DPA1 HLA-DPB1 HLA-DQA1 HLA-DQB1 HLA-DRA HLA-DRB1 HLA-DRB5 IER3 IFI30 IGSF6 IL1B ITGB2 KCTD12 KLF4 LGALS1 LGALS3 LST1 LYZ MACROH2A1 MAFB MARCKS MFSD1 MPEG1 MRC1 MS4A4A MS4A6A MS4A7 MT-CO1 NAMPT NPC2 PLAUR PLEK PSAP PTPRE PYCARD RAB31 RAC1 RNF130 S100A11 SAMHD1 SAT1 SGK1 SOD2 SPI1 STAB1 TGFBI TYMP TYROBP VAMP8 VSIG4 ZEB2
Column: EMS85484-supplement-SI_2.xlsx-Table_S4-Macrophage
Caption: and sigmoid colon of twelve disease-free Caucasian deceased transplant donors (Methods, Figure 1a and **Supplementary Table 1**)

Genes (100): ACTB AIF1 ANXA2 ANXA5 AP2S1 APLP2 ARPC3 ARPC5 ARRB2 ATP6V0C BLVRB C1QA C1QB C1QC C1orf162 C3AR1 C5AR1 CD14 CD163 CD63 CD68 CD74 CEBPD CLEC10A COMT CPVL CSF1R CST3 CTSB CTSS CTSZ CYBB EMP3 FCER1G FCGR2A FCGR3A FCGRT FGL2 FOLR2 FTH1 FTL GABARAP GLUL GNG5 GRN GSN HLA-DMA HLA-DPA1 HLA-DPB1 HLA-DRA HLA-DRB1 HLA-DRB5 IFITM3 ITGB2 KCTD12 LAP3 LST1 LYVE1 LYZ MACROH2A1 MAFB MFSD1 MRC1 MS4A4A MS4A6A MS4A7 MT-ATP6 MT-ATP8 MT-CO1 MT-CO2 MT-ND4L MT-ND5 NPC2 PFN1 PPIA PSAP PYCARD RAB31 RAC1 RBPJ RHOA RNASE1 RNF130 S100A10 S100A11 S100A4 S100A6 SAMHD1 SH3BGRL3 SPI1 STAB1 TGFBI TIMP1 TMSB10 TSPO TYMP TYROBP VAMP8 VSIG4 ZYX
Column: EMS85484-supplement-SI_2.xlsx-Table_S4-LYVE1_Macrophage
Caption: and sigmoid colon of twelve disease-free Caucasian deceased transplant donors (Methods, Figure 1a and **Supplementary Table 1**)

Genes (99): ADGRE5 ALOX5AP AOAH APMAP AREG B3GNT7 BIN2 BTG1 CCL3 CCL4 CCL4L2 CCL5 CD160 CD247 CD7 CDC42SE1 CEBPD CFLAR CHST12 CLDND1 CLIC3 CMC1 CST7 CTSD CTSW DDX5 DUSP10 DUSP2 EIF1 EOMES ETS1 FAM177A1 FCER1G FCGR3A FGR FYN GADD45B GFOD1 GNLY GSTP1 GZMA GZMB GZMK GZMM H3-3B HCST HLA-A HLA-B HOPX ID2 IER2 IFITM1 IFITM2 IFNG IL2RB IRF1 IRF8 KIR2DL4 KLRB1 KLRC1 KLRD1 KLRF1 LITAF LY6E MAFF MAP3K8 MAPK1 MATK MCTP2 MYO1F NFKBIA NKG7 PARP8 PFN1 PIK3R1 PIP4K2A PPP1R15A PRF1 PTGDR RBM39 S1PR5 SAMD3 SH2D1B SLFN13 SPON2 SRGN SRSF5 STK17A SYTL3 TLE1 TMIGD2 TMSB4X TXK TYROBP UBB XCL1 XCL2 ZBTB16 ZFP36
Column: EMS85484-supplement-SI_2.xlsx-Table_S4-NK
Caption: and sigmoid colon of twelve disease-free Caucasian deceased transplant donors (Methods, Figure 1a and **Supplementary Table 1**)

Genes (99): ACTB ACTG1 ARHGDIB CCR7 CD3D CD3E CD3G CD7 CORO1A EEF1A1 EEF1B2 EEF1D EEF1G EEF2 FAU FXYD5 GIMAP4 GIMAP7 HLA-E IFITM1 JUNB LCK LDHB LEF1 LEPROTL1 LIMD2 LTB MAL MT-ATP8 MYL12A NACA NOSIP PABPC1 PTPRCAP RGS10 RPL10 RPL10A RPL11 RPL12 RPL13 RPL14 RPL17 RPL18 RPL18A RPL19 RPL22 RPL24 RPL26 RPL28 RPL29 RPL3 RPL30 RPL32 RPL34 RPL35A RPL36 RPL36A RPL37 RPL39 RPL4 RPL41 RPL5 RPL6 RPL7A RPL9 RPLP0 RPS10 RPS12 RPS13 RPS14 RPS15 RPS15A RPS18 RPS19 RPS21 RPS23 RPS24 RPS25 RPS27 RPS27A RPS28 RPS29 RPS3 RPS3A RPS4X RPS5 RPS6 RPS7 RPS8 RPS9 RPSA SARAF SELL SLC2A3 TCF7 TLE5 TMSB10 TOMM7 TPT1
Column: EMS85484-supplement-SI_2.xlsx-Table_S4-Tcm
Caption: and sigmoid colon of twelve disease-free Caucasian deceased transplant donors (Methods, Figure 1a and **Supplementary Table 1**)

Genes (99): AP3M2 ARHGDIB ARID5A B2M BATF BTG1 CD2 CD3D CD3E CD69 CH25H CMTM8 CYTIP DDIT4 DDX5 EEF1A1 EIF1 GIMAP4 GIMAP7 GPR183 HLA-E ICOS IFITM1 IKZF1 IL7R ITK ITM2B JUNB KLRB1 LDHA LDHB LPAR6 MAF MTHFD2 NABP1 NCOR2 NPM1 PABPC1 PTGER4 PTPRC RPL10A RPL11 RPL13 RPL13A RPL19 RPL21 RPL22 RPL23A RPL24 RPL27A RPL3 RPL30 RPL31 RPL32 RPL34 RPL35 RPL35A RPL36 RPL36A RPL37 RPL38 RPL39 RPL4 RPL41 RPL7 RPL9 RPLP2 RPS10 RPS12 RPS13 RPS14 RPS15A RPS17 RPS18 RPS19 RPS2 RPS20 RPS25 RPS27 RPS27A RPS28 RPS29 RPS3 RPS3A RPS4X RPS6 RPS8 SARAF SFXN1 SLC2A3 SOCS1 SOCS3 SRGN STAT3 TCF7 TMSB10 TMSB4X TOMM7 UGP2
Column: EMS85484-supplement-SI_2.xlsx-Table_S4-Tfh
Caption: and sigmoid colon of twelve disease-free Caucasian deceased transplant donors (Methods, Figure 1a and **Supplementary Table 1**)

Genes (98): ADGRE5 ANXA1 ARL4C B2M BTG1 CALM1 CCL5 CD2 CD3D CD3E CD3G CD40LG CD44 CD69 CD96 CLEC2D CRIP1 CXCR4 DDX5 DNAJA1 DNAJB1 DOK2 DUSP2 EIF1 ETS1 FOSB FTH1 GATA3 GPR171 GPR183 H3-3B HCST HLA-A HLA-B HSPA8 ID2 IDS IL32 IL7R IRF1 ITM2B JAML JUND KLF6 KLRB1 LEPROTL1 LYAR MCL1 MYADM MYL12A NCOR2 NFKBIA PHLDA1 PPP1R15A PTGER2 PTGER4 PTMA RGCC RORA RPL13A RPL17 RPL23A RPL27A RPL31 RPL35 RPL36A RPL38 RPL39 RPL41 RPLP1 RPLP2 RPS10 RPS17 RPS19 RPS20 RPS25 RPS27 RPS27A RPS29 RPS3 RUNX3 S100A10 S100A4 S100A6 SAMSN1 SARAF SRGN SRSF7 STAT4 SYNE2 SYTL3 TMSB4X TNFAIP3 TPT1 TTC39C TUBA1A UBB UBC
Column: EMS85484-supplement-SI_2.xlsx-Table_S4-Th1
Caption: and sigmoid colon of twelve disease-free Caucasian deceased transplant donors (Methods, Figure 1a and **Supplementary Table 1**)

Genes (98): ACTB ADGRE5 ALOX5AP ANKRD28 ANXA1 B2M BTG1 CCL20 CD2 CD3D CD3E CD3G CD40LG CD69 CD96 CEBPD CFL1 CREM CXCR6 EEF1A1 ENO1 GAPDH GPR171 GPR183 GPR65 ID2 IL32 IL7R JAML KLF6 KLRB1 MCL1 MGAT4A MYADM MYL6 NCOR2 NFKBIA NFKBIZ ODF2L OSTF1 PBXIP1 PDE4D PERP PGK1 PPP1R15A PTGER4 RORA RPL10 RPL10A RPL13 RPL13A RPL17 RPL21 RPL23A RPL27 RPL27A RPL28 RPL31 RPL34 RPL35 RPL36A RPL38 RPL39 RPL41 RPL7 RPLP0 RPLP1 RPLP2 RPS10 RPS12 RPS15A RPS16 RPS17 RPS18 RPS19 RPS2 RPS20 RPS27A RPS29 RPS3 RPS6 S100A10 S100A4 S100A6 SARAF SH3BGRL3 SPOCK2 SRGN STAT4 SYTL3 TMSB10 TMSB4X TNFAIP3 TPT1 TRAT1 TTC39C UBA52 VIM
Column: EMS85484-supplement-SI_2.xlsx-Table_S4-Th17
Caption: and sigmoid colon of twelve disease-free Caucasian deceased transplant donors (Methods, Figure 1a and **Supplementary Table 1**)

Genes (98): ACTB ACTG1 ARHGDIB ARID5B B2M BATF BTG1 C12orf57 CARD16 CCR7 CD2 CD247 CD3D CD3E CD3G CD7 CTLA4 EEF1A1 ETS1 EVL FOXP3 FXYD5 FYN GBP2 GIMAP7 HLA-A HLA-B HLA-E ICA1 ICOS IFITM1 IL32 IL6ST IPCEF1 ITM2A JUNB LAIR2 LCK LDHB LEF1 LEPROTL1 LTB MAGEH1 NCOR2 PBXIP1 PFN1 PIK3IP1 PNRC1 PTMA PTPRC RPL11 RPL12 RPL13 RPL14 RPL19 RPL22 RPL24 RPL26 RPL28 RPL29 RPL30 RPL32 RPL34 RPL35A RPL36 RPL37 RPL39 RPL41 RPS12 RPS13 RPS15 RPS15A RPS21 RPS23 RPS25 RPS27 RPS27A RPS28 RPS29 RPS3 RPS3A RPS4X RPS7 RPS8 RTKN2 SAMHD1 SARAF SELL SESN3 SOD1 SPOCK2 SRGN STAT3 TBC1D4 TIGIT TMSB10 TMSB4X TOX
Column: EMS85484-supplement-SI_2.xlsx-Table_S4-Treg
Caption: and sigmoid colon of twelve disease-free Caucasian deceased transplant donors (Methods, Figure 1a and **Supplementary Table 1**)

Genes (100): ACTB ACTG1 ADISSP AIF1 AP2S1 ARPC1B ARPC2 ARPC3 ASAP1 ASB2 ATG3 BASP1 BATF3 BID C1orf162 C1orf54 CADM1 CCND1 CD74 CFL1 CLEC7A CLEC9A CLNK COTL1 CPNE3 CPVL CSF2RA CST3 CSTB CTSZ CXCL16 CYB5R3 CYRIB DNASE1L3 FCGRT FGL2 GRN GSTP1 H3-3A HCK HLA-DMA HLA-DMB HLA-DPA1 HLA-DPB1 HLA-DQA1 HLA-DQB1 HLA-DRA HLA-DRB1 HLA-DRB5 ID2 IDO1 IRF8 KCNK6 LGALS1 LGALS2 LSM6 LSP1 LYZ MACROH2A1 MPEG1 MS4A6A MYL6 MZT2A NAP1L1 NET1 PAK1 PFN1 PGLS PLEK PLEKHO1 PPT1 PSAP PSMB9 PTMS PTPRE PYCARD RAB32 RAB7B RAC1 RGCC RGS10 RNASE6 RNASET2 RPS24 S100A11 S100B SAT1 SERPINF2 SGK1 SHTN1 SLC25A6 SMCO4 SNX3 SPI1 SPINT2 TMSB10 TMSB4X TYMP UCP2 VIM
Column: EMS85484-supplement-SI_2.xlsx-Table_S4-cDC1
Caption: and sigmoid colon of twelve disease-free Caucasian deceased transplant donors (Methods, Figure 1a and **Supplementary Table 1**)

Genes (100): ACTB ACTG1 AIF1 ALDH2 ANXA5 AP2S1 ARPC1B ARPC2 ARPC3 ARPC5 BID CCDC88A CD1E CD68 CD74 CD86 CEBPD CFP CLEC10A CLEC4A CLEC7A COTL1 CPVL CSF2RA CST3 CTSH CTSZ CXCL16 DNASE1L3 EFHD2 ETS2 FAM110A FCER1A FCER1G FCGRT FGL2 GCA GDI2 GPAT3 GRN GSN GSTP1 H3-3A HCK HLA-DMA HLA-DMB HLA-DPA1 HLA-DPB1 HLA-DQA1 HLA-DQB1 HLA-DRA HLA-DRB1 HLA-DRB5 IFI30 IGSF6 IL1B ITGB2 JAML KLF4 LAMTOR1 LCP1 LGALS2 LGALS9 LITAF LSP1 LST1 LYZ MACROH2A1 MPEG1 MS4A6A NPC2 PAK1 PFN1 PKIB PLBD1 PLD4 PLSCR1 PPA1 PTMS PTPRE PYCARD RAC1 RGS10 RHOG RNASE6 RNASET2 RNF130 S100A11 SAMHD1 SLC8A1 SMCO4 SPI1 SPINT2 TMEM14C TMSB10 TMSB4X TYMP TYROBP VAMP8 ZNF385A
Column: EMS85484-supplement-SI_2.xlsx-Table_S4-cDC2
Caption: and sigmoid colon of twelve disease-free Caucasian deceased transplant donors (Methods, Figure 1a and **Supplementary Table 1**)

Genes (100): ACTB AIF1 ANXA2 ANXA5 AP2S1 APLP2 ARPC5 C1QA C1QB C1QC CAPG CCDC88A CD14 CD68 CD74 CFL1 CKS1B CLEC10A CLEC7A CLTA COTL1 CPVL CST3 CSTA CTSB CTSC CTSH CTSS CTSZ CYBB DBI DEK FCER1G FCGRT FGL2 FTL GGH GLUL GNAI2 GNG5 GRN GSN H2AZ1 H2AZ2 HLA-DMA HLA-DMB HLA-DPA1 HLA-DPB1 HLA-DQA1 HLA-DRA HLA-DRB1 HLA-DRB5 HMGB1 HMGB2 HMGN2 IGSF6 ITGB2 JAML LGALS1 LST1 LYZ MACROH2A1 MAFB MARCKS MKI67 MNDA MPEG1 MS4A6A MS4A7 MYL6 NPC2 PFN1 PKM PPIA PPT1 PSAP PTMS PYCARD RAB31 RAC1 RBX1 RHOA RNASE6 RNF130 S100A11 SAMHD1 SLC25A5 SMC4 SPI1 STMN1 TGFBI TMSB10 TUBA1B TUBB TYMP TYROBP VAMP8 VSIG4 YBX1 YWHAH
Column: EMS85484-supplement-SI_2.xlsx-Table_S4-cycling_DCs
Caption: and sigmoid colon of twelve disease-free Caucasian deceased transplant donors (Methods, Figure 1a and **Supplementary Table 1**)

Genes (99): ABHD15 ALOX5AP APP AREG ARID3A ATP6V0B BCL11A C12orf75 CCDC88A CD68 CD74 CLIC3 CLN8 CNPY3 COMT CORO1C CSF2RB CST3 CTSB CTSS CTSZ CXCR3 CXCR4 CYB561A3 CYBA DNASE1L3 ERCC1 FCER1G FEZ2 GAS6 GNA15 GPR183 GRN GZMB HLA-DMA HLA-DMB HLA-DPB1 HLA-DQA1 HLA-DRA HLA-DRB1 HLA-DRB5 HSP90B1 IL3RA IRF4 IRF7 IRF8 ITM2C JAML LAPTM4A LGMN LILRA4 LILRB2 LILRB4 MAP1A MAP3K8 MGST2 MPEG1 MS4A6A MYBL2 N4BP2L1 NPC2 NRP1 PHB1 PLAC8 PLD4 PLP2 PPIB PPP1R14A PPP1R14B PSAP PTCRA PTPRE RNASE6 RNASET2 RNF130 RNF149 RUBCN SCT SEC61B SEC61G SELPLG SERPINF1 SLC20A1 SLC35E1 SLC7A5 SMPD3 SOX4 SPIB SRP14 STMN1 TCF4 TGFBI THEMIS2 TNFRSF21 TPM2 TRAF4 TSPAN13 TYROBP UGCG
Column: EMS85484-supplement-SI_2.xlsx-Table_S4-pDC
Caption: and sigmoid colon of twelve disease-free Caucasian deceased transplant donors (Methods, Figure 1a and **Supplementary Table 1**)

Genes (96): ABI3 ACTB ACTG1 AOAH ARHGAP9 ARHGDIB ARPC2 ATP8B4 CAPG CBLB CCL5 CD160 CD247 CD3D CD3E CD3G CD52 CD63 CD7 CD96 CD99 CFL1 CST7 CTSD CTSW DUSP4 ENTPD1 EVL FAM3C FCER1G FYN GAPDH GNLY GNPTAB GPR171 GZMA GZMB HCST HLA-A HOPX ID2 IL2RB IL32 ITGA1 ITGAE KIR2DL4 KLRC2 KLRD1 LAYN LCK LCP1 LSP1 MATK MSH3 MT-ATP6 MT-CO1 MT-CO2 MT-CO3 MT-CYB MT-ND1 MT-ND2 MT-ND4 MT-ND5 MYL12B NAP1L4 NKG7 OXNAD1 PFN1 PGK1 PIK3R1 PLAAT4 PLPP1 PRF1 PRKCH PTGER2 PTMA PTPN22 PTPRC RHOC RPS19 SAMSN1 SH3BGRL3 SIRPG SLA2 SMC4 SPRY1 STK17A SYTL3 TIGIT TMIGD2 TMSB4X TPI1 TXK TYROBP XCL1 XCL2
Column: EMS85484-supplement-SI_2.xlsx-Table_S4-gd_T
Caption: and sigmoid colon of twelve disease-free Caucasian deceased transplant donors (Methods, Figure 1a and **Supplementary Table 1**)

Genes (99): ACTB ACTG1 ANP32B ASF1B ASPM AURKB BIRC5 CALM3 CARHSP1 CCL4 CCL5 CCNA2 CD247 CD7 CDCA8 CDK1 CDKN3 CDT1 CENPF CENPU CFL1 CKS1B COX8A DEK DTYMK DUT ECT2 ENO1 EZH2 FANCI FCER1G FKBP1A GAPDH GSTP1 GTSE1 GZMA H2AX H2AZ1 H2AZ2 H3-3A H4C3 HMGB1 HMGB2 HMGN1 HMGN2 HNRNPA2B1 HNRNPAB HOPX IL2RB KIF22 KIFC1 KIR2DL4 KLRC1 KLRD1 LCP1 LMNB1 MACROH2A1 MAD2L1 MATK MCM7 MKI67 MPST MYL6 NAP1L4 NKG7 NUCKS1 NUSAP1 PCNA PFN1 PPIA PTMA PTTG1 RAC2 RRM2 SLC25A5 SMC2 SMC4 SPC24 SRSF10 SRSF2 SRSF3 STMN1 TK1 TMIGD2 TMPO TOP2A TPI1 TPX2 TUBA1B TUBB TYMS UBB UBE2C UBE2T UHRF1 XCL2 YWHAH YWHAQ ZWINT
Column: EMS85484-supplement-SI_2.xlsx-Table_S4-cycling_gd_T
Caption: and sigmoid colon of twelve disease-free Caucasian deceased transplant donors (Methods, Figure 1a and **Supplementary Table 1**)

Paper: PMC7212050
